Source: Rummagene, which extracts columns of genes from supplementary tables. Genes are given as human symbols even where the study used another organism, and not in the table's order.

Genes (5): GAPDH, TCEAL1, SERPINE1, GATA2, TP53
Column: fmolb-12-1538526.nxml-TABLE_1-Genes

Paper: PMC11850272
